Paper: PMC4159172
Gene lists read by software from the paper's tables and supplementary files (Rummagene). Names were converted to human gene symbols, whatever the organism studied; row order is not kept.

Column: v1.xml-Table_1-Mutated_gene
Genes (7): ATXN2 FGF14 ATXN3 CACNA1A ATXN1 SCN1A HTT
